Paper: PMC3234227
Source: Rummagene, which extracts columns of genes from supplementary tables. Genes are given as human symbols even where the study used another organism, and not in the table's order.

Column: ppat.1002422.s013.xls-Table_S4-Autophagy_related_proteins
Caption: between RNA virus proteins and autophagy-associated proteins described in the literature (Figure 1B and **Table S4**)  Protein/protein interactions of virus/autophagy-associated proteins by yeast two-hybrid array. Each individual virus/autophagy-associated proteins ppi is represented as an individual line of the table. For each interaction, the autophagy-associated protein official name and Ensembl gene identifier are indicated. GenBank identifier of the viral protein involved in the interaction as well as the ViralORFeome clone identifier, viral strain, viral protein domain, virus, viral family are indicated under the same table line. The PMID of the interactions found in the literature is indicated.(XLS)  Click here for additional data file
Genes (17): ATG12, ATG4C, ATG5, ATG9A, BCL2, BCL2L1, BECN1, BNIP3, CALCOCO2, GABARAP, GOPC, IRGM, MAP1LC3B, RB1CC1, SQSTM1, TMEM74, UVRAG

Column: ppat.1002422.s013.xls-Table_S4-Unnamed_1
Genes (16): ATG12, ATG4A, ATG4C, ATG5, BCL2, BCL2L1, BECN1, BNIP3, CALCOCO2, GABARAP, GOPC, MAP1LC3B, RB1CC1, SQSTM1, TMEM74, UVRAG

Column: ppat.1002422.s011.xls-Table_S2-Ensembl_gene_id
Caption: in our study. From this list 35 autophagy-associated proteins (Figure 1A in blue and **Table S2**)  Autophagy-asscociated proteins used in experimental work. Complete cDNA for 35 autophagy-associated proteins were purchased from several different providers referenced in this table. Ensembl gene identifier, official name, supplier and purchased vector are indicated.(XLS)  Click here for additional data file
Genes (34): AMBRA1, ATG10, ATG12, ATG16L1, ATG3, ATG4A, ATG4B, ATG4D, ATG5, ATG7, ATG9A, BCL2L1, BECN1, BNIP3, CLN3, GABARAP, GABARAPL1, GABARAPL2, GOPC, HDAC6, IRGM, MAP1LC3A, MAP1LC3B, MAP1LC3C, PIK3C3, PIK3R4, RAB7A, RB1CC1, SH3GLB1, SQSTM1, TMEM74, ULK1, UVRAG, WIPI1

Column: ppat.1002422.s011.xls-Table_S2-Official_name
Genes (35): AMBRA1, ATG10, ATG12, ATG16L1, ATG3, ATG4A, ATG4B, ATG4C, ATG4D, ATG5, ATG7, ATG9A, BCL2L1, BECN1, BNIP3, CLN3, GABARAP, GABARAPL1, GABARAPL2, GOPC, HDAC6, IRGM, MAP1LC3A, MAP1LC3B, MAP1LC3C, PIK3C3, PIK3R4, RAB7A, RB1CC1, SH3GLB1, SQSTM1, TMEM74, ULK1, UVRAG, WIPI1

Column: ppat.1002422.s014.xls-Table_S5-Autophagy_related_protein_1; ppat.1002422.s014.xls-Table_S5-Unnamed_1
Caption: data with those from the literature to build the autophagy network [30] (Figure 1C, **Table S5**)  Protein/protein interactions between autophagy-associated proteins by yeast two-hybrid array. Each individual ppi among autophagy-associated proteins is represented as an individual line of the table. For each interaction, the two autophagy-associated proteins involved are given with their official names and Ensembl gene identifiers. The PMID of the interactions found in the literature is indicated.(XLS)  Click here for additional data file
Genes (36): AMBRA1, ATG10, ATG101, ATG12, ATG13, ATG14, ATG16L1, ATG3, ATG4A, ATG4B, ATG5, ATG7, BCL2, BCL2L1, BECN1, BNIP3, BNIP3L, CALCOCO2, CLN3, GABARAP, GABARAPL1, GABARAPL2, GOPC, IRGM, MAP1LC3A, MAP1LC3B, NBR1, PIK3C3, PIK3R4, RAB7A, RB1CC1, SH3GLB1, SQSTM1, ULK1, ULK2, UVRAG

Column: ppat.1002422.s014.xls-Table_S5-Autophagy_related_protein_2; ppat.1002422.s014.xls-Table_S5-Unnamed_3
Genes (37): ATG10, ATG101, ATG12, ATG13, ATG14, ATG16L1, ATG3, ATG4A, ATG4B, ATG4C, ATG5, ATG7, BCL2, BCL2L1, BECN1, BNIP3, BNIP3L, CALCOCO2, CLN3, GABARAP, GABARAPL1, GABARAPL2, GOPC, IRGM, MAP1LC3A, MAP1LC3B, MAP1LC3C, NBR1, PIK3R4, RAB7A, RUBCN, SH3GLB1, SQSTM1, TMEM74, ULK1, ULK2, UVRAG

Column: ppat.1002422.s015.xls-Table_S6-Official_name; ppat.1002422.s015.xls-Table_S6-Ensembl_gene_id; ppat.1002422.s010.xls-Table_S1-Ensembl_gene_id; ppat.1002422.s010.xls-Table_S1-Official_name
Caption: the autophagy network and within the whole human protein interaction network (Figure 2A and **Table S6**)  Autophagy network metrics. For each of the autophagy-associated proteins its official name and Ensembl gene identifier, its degree in the human interactome, its adjusted betweenness in the human interactome, its degree in the autophagy network and its adjusted betweenness in the autophagy-network are indicated.(XLS)  Click here for additional data file
Genes (44): AMBRA1, ATG10, ATG101, ATG12, ATG13, ATG14, ATG16L1, ATG3, ATG4A, ATG4B, ATG4C, ATG4D, ATG5, ATG7, ATG9A, BCL2, BCL2L1, BECN1, BNIP3, BNIP3L, CALCOCO2, CLN3, GABARAP, GABARAPL1, GABARAPL2, GOPC, HDAC6, IRGM, MAP1LC3A, MAP1LC3B, MAP1LC3C, NBR1, PIK3C3, PIK3R4, RAB7A, RB1CC1, RUBCN, SH3GLB1, SQSTM1, TMEM74, ULK1, ULK2, UVRAG, WIPI1
